Source: Rummagene, which extracts columns of genes from supplementary tables. Genes are given as human symbols even where the study used another organism, and not in the table's order.

Genes (473): ABHD18, ABL1, ABR, ACIN1, ACTN2, ACYP2, ADCY5, ADCY9, ADD2, ADGRL1, ADGRV1, AGO2, AGPAT4, AHCYL2, AJAP1, AKAP10, AKAP13, AKAP8L, ALG13, ALMS1, ANKFN1, ANKFY1, ANKRD12, ANKRD13C, ANKRD33B, ANKRD42, AP3B2, APBB2, ARHGAP20, ARHGAP32, ARHGAP35, ARHGAP44, ARHGEF11, ARID1A, ARRB1, ASXL1, ATP1A1, ATP2B2, ATP6V1H, ATR, BABAM2, BDP1, BPTF, BRWD3, C2CD2, C2CD3, CACNA1A, CACNG8, CAMKK2, CAMTA1, CCAR1, CCDC138, CCDC148, CCDC3, CCDC30, CCDC57, CCDC85A, CCNH, CCNT2, CD200, CD46, CDH12, CDK12, CDK13, CDK5RAP2, CDYL, CELF4, CENPP, CEP126, CEP192, CEP290, CEP295, CERS4, CFAP54, CHCHD6, CHD1, CHD3, CHD6, CHD8, CLOCK, COBL, COL19A1, COL25A1, CPD, CPNE5, CREM, CRTC3, CSNK1G3, CSPP1, CTIF, CTNND2, CUL5, CYP7B1, DAB1, DCAF10, DCAF6, DCC, DCHS2, DDX50, DGKG, DHX57, DHX9, DIAPH1, DIP2B, DLG2, DLG4, DMTN, DMXL2, DNAH6, DNM2, DOCK10, DPYSL5, DRC8, DZIP3, EFCAB6, EIPR1, ELAVL3, EMSY, ENSA, ENTPD3, EPB41L2, EPB41L4B, EPG5, EPHA6, FAM110B, FAM117B, FAM120B, FAM120C, FAM193A, FAM222B, FAM78B, FBXL20, FBXO16, FBXW4, FCHO2, FGFR2, FILIP1L, FMN2, FNBP4, FOXJ3, FOXO3, FRAS1, FRMD4A, FRMD4B, FTO, GABBR1, GAK, GAP43, GATAD2B, GGA2, GLS, GNG7, GPR137C, GPRASP1, GPRIN3, GRB10, GRIK5, GRIPAP1, GSG1L, GSPT1, GTF2I, HDAC9, HERC4, HGSNAT, HLTF, HMGN3, HS6ST3, HUWE1, HYCC2, ICA1L, ICE1, INPP4B, INTU, IQSEC2, JPH4, KAZN, KCMF1, KCNH1, KCNH7, KCNN3, KDM6A, KHDRBS2, KLHDC10, KLHL13, KLHL23, KLHL29, L3MBTL4, LIMCH1, LMF1, LMTK2, LMTK3, LNX1, LRFN5, LRRC4B, LYST, MACO1, MACROD2, MAGED1, MAML3, MAP3K2, MAP4, MAPK1, MAPRE3, MARK2, MARK4, MAST2, MAT2A, MAX, MBD2, MBD5, MCPH1, ME2, MECP2, MED15, METTL15, MFHAS1, MGAT5, MINK1, MIPOL1, MOSMO, MPHOSPH9, MSH2, MTCL1, MTDH, MTREX, MTUS2, MYO16, MYO1D, MYRIP, N4BP2, N4BP2L1, N4BP2L2, NAA16, NAALAD2, NALF1, NCAPD3, NCOR1, NDFIP1, NDST3, NEDD4L, NEK10, NIN, NIPAL2, NIPBL, NKAIN3, NMD3, NME5, NMNAT2, NOS1AP, NOVA2, NPAT, NRF1, NRG3, NRXN2, NSD1, NSD2, NSG2, NUFIP2, OCRL, OGA, ORC4, OSBPL8, PACS1, PACSIN1, PAIP2, PAPOLA, PCBP3, PCLO, PCSK6, PDE4A, PDE4B, PDZD2, PEG3, PELI1, PEX3, PGAP1, PHACTR4, PHC2, PHC3, PITPNM2, PJA2, PKIG, PKNOX2, PLCG2, PLD3, PLEC, PLEKHA1, PLEKHA6, POLB, PPARGC1B, PPM1E, PPP2R2B, PPP2R2C, PPP2R3A, PPP3CC, PPP4R3B, PREPL, PRKACB, PRKCG, PRKG1, PRMT2, PRPF40B, PTK2B, PTPN9, PURG, R3HDM2, RAB1A, RAB27B, RAB6B, RABEP1, RAI1, RALGAPA2, RANBP2, RANBP9, RAP1A, RAP1GAP, RASA1, RASAL2, RBM20, RBM25, RBM5, RFX7, RGL1, RGS6, RGS7BP, RIC3, RIC8B, RIMS1, RIPOR2, RNF115, RNF157, RNF24, RPRD2, RPS6KA2, RTN3, RUFY2, S100PBP, SAFB, SAFB2, SAMD4B, SAMD5, SCARB1, SCLT1, SCMH1, SCN1A, SDCCAG8, SECISBP2L, SEZ6L2, SGIP1, SGK1, SGPP2, SGSM1, SGSM2, SHANK1, SHANK3, SIL1, SIMC1, SIPA1L3, SLC22A17, SLC24A2, SLC24A3, SLC25A23, SLC25A27, SLC35F4, SLC7A6, SLC8A1, SLC9A9, SLIT1, SLIT2, SLTM, SMAD2, SMYD3, SNAPC3, SND1, SNRNP70, SON, SORCS1, SORT1, SPECC1, SPIDR, SPIN1, SPTB, SPTBN2, SRRM2, SRRM3, SRRM4, SSH1, SSH2, ST6GALNAC5, ST8SIA3, STAG1, STAT5B, STRIP2, STX6, SUSD1, SUZ12, SYN1, SYN2, SYNGAP1, SYNPR, SYT16, TACC2, TAF1D, TANGO6, TCAF1, TCF4, TERF1, TET3, TFCP2, TFDP2, THRB, THSD7A, TMED8, TMEM120B, TMEM132D, TMEM232, TNK2, TNPO3, TNR, TNRC18, TPST1, TRIM33, TRIM37, TRIM44, TSC1, TSC22D1, TSGA10, TSLIG1, TSPYL2, TTC19, TTLL11, UBE3A, UBR3, UBR4, UBXN4, ULK4, UNC13A, UNC13C, UPF3A, UPP2, URGCP, USP11, USP36, USP37, USP9Y, UTY, VPS13B, VPS54, WDR19, WDR33, WIPF2, WSCD2, WWC2, YY1, ZBTB20, ZC3H6, ZDBF2, ZDHHC2, ZER1, ZFHX2, ZFP90, ZFR, ZFR2, ZFYVE28, ZHX2, ZHX3, ZKSCAN1, ZMYM2, ZMYM4, ZRANB3, ZSCAN18, ZSWIM6, ZYG11B
Column: 41421_2022_506_MOESM9_ESM.xlsx-Mammal_UP-Up-regulated_genes_in_mammalian_CEA_neurons_compared_to_chicken_CEA-like_neurons_related_to_Fig_5
Caption: genes that were up- and down-regulated in mammalian cells (Supplementary Fig. S9g and Table **S8**)  Supplementary Table S8

Genes (298): ABCA1, ABCC4, ADCY1, ADCY6, ADCYAP1R1, ADGRB1, ADNP, AFAP1L2, AFF3, AFG2A, AGAP3, AGMO, AGRN, AMIGO2, ANKRD10, ANO3, ARHGAP12, ARHGAP39, ARHGAP42, ARHGEF26, ARHGEF6, ARHGEF9, ARPP21, ARVCF, ASAP1, ASPG, ATF4, AXIN2, AXL, BARX2, BASP1, BCL11B, BEGAIN, BICD2, BRD1, BRF1, BRSK1, BZW2, C3, CACNA1G, CACNA2D1, CACNA2D2, CALCRL, CAMK2N1, CAMKK1, CARD9, CC2D1B, CDC14A, CDC42BPB, CDH10, CDH20, CDH4, CDKL5, CEP85L, CERK, CHD5, CHN1, CHSY1, CLMN, CNKSR2, CNTFR, CP, CPLX1, CRACD, CREB3L2, CRHR2, CTBP1, CTSZ, CYB5R2, CYRIB, DAB2IP, DACH1, DCN, DDX10, DDX3X, DGKZ, DIP2C, DLK1, DMD, DOC2B, DOK5, DOK6, DPP4, EEF1A2, EFEMP1, EIF5, ENOX1, ESRRG, F5, FAM135B, FAR2, FBXO34, FGD3, FHOD3, FOXO1, FSTL5, GAB3, GABBR2, GABRA5, GALNT14, GAS7, GCLM, GDPD4, GLIS1, GNAL, GNB4, GNE, GOLIM4, GPR146, GRAMD1B, GRIN1, GRIN3A, GRM4, HDAC4, HIVEP1, HK2, HNF4A, HNRNPAB, HNRNPH2, HPCAL1, HPS3, HS3ST3A1, HS3ST5, HS6ST1, HTR4, IFT22, IGFBP2, IGSF21, IMPA2, ISLR2, ISM1, ITGA8, ITGB8, ITIH5, ITM2C, ITPKA, ITPR1, JARID2, KCNC1, KCNH5, KCNK2, KCNK5, KCNK9, KDM4B, KLHL9, LCMT2, LGR4, LGR5, LMO1, LPCAT1, LRIG1, LRP8, LRRC3B, LRRC4C, MADD, MAP1A, MAP4K4, MAPK3, MAPKBP1, MARCHF4, MAST4, MBNL3, MBOAT1, MEF2D, MEIS1, MELTF, MEX3B, MID1, MITF, MRAS, MSH4, MTA1, MTSS1, MXD4, NCAPG, NCK1, NCOR2, NECAB3, NEFL, NELL2, NEXMIF, NGEF, NOTCH2, NOVA1, NR3C2, NSG1, NUP93, OBI1, OLFM3, OSBPL5, PACC1, PARD3B, PAWR, PBX3, PCDH1, PCSK5, PDE10A, PDE1C, PDE7A, PDIA5, PECAM1, PELI3, PHACTR1, PHACTR3, PIK3R1, PKLR, PLCH2, PLOD2, PLXNA1, PLXNB2, POLA1, PPP1R12A, PREX1, PRIMA1, PRKAR2B, PRMT8, PRR5, PSD2, PTCHD1, PTPRO, PTPRS, PTPRT, PTPRZ1, QTMAN, RASGEF1A, RASGRF2, RBM10, RBMS1, RD3, RELCH, RELN, RERG, RIMBP2, RIPOR3, ROR2, RSPH9, RTKN, SCAMP5, SEPTIN8, SH3BP5, SH3GL1, SH3PXD2A, SHC3, SIAH3, SIPA1L2, SKI, SLC12A4, SLC12A7, SLC24A4, SLC25A13, SLC2A8, SLC32A1, SLC6A1, SLC6A6, SLC9A8, SMOC1, SMOX, SMPD3, SORCS2, SPHKAP, SPOCK1, SPRED2, SRSF6, ST8SIA6, STAG3, STMN2, STX1A, SV2C, SYT10, SYT14, TAAR5, TAFA2, TDO2, TENM3, TFPI, TGFB1, TGFB2, THRAP3, TIMP4, TMEM61, TNC, TNFAIP1, TNS3, TPK1, TSPAN4, TSPAN9, TSPOAP1, TTBK1, TTYH3, USP22, VAV3, VIPR2, VSNL1, XRCC4, ZC3H3, ZDHHC8, ZFC3H1, ZFHX4
Column: 41421_2022_506_MOESM9_ESM.xlsx-Mammal_DOWN-Down-regulated_genes_in_mammalian_CEA_neurons_compared_to_chicken_CEA-like_neurons_related_to_Fig_5
Caption: genes that were up- and down-regulated in mammalian cells (Supplementary Fig. S9g and Table **S8**)  Supplementary Table S8

Genes (40): ABTB3, ADARB2, ADRA1B, ANO4, CHRM3, CNR1, CNTN5, CNTNAP2, CSMD1, DAB1, DSCAM, ERBB4, GALNTL6, GRID2, GRM7, KCNIP1, KCNT2, LIMCH1, LINGO2, MAGI1, MAGI3, NPAS3, NR3C2, NRXN1, OXR1, PCSK2, PLPP4, PROX1, PTPRD, SHISA6, SHTN1, SNTG1, SOBP, SORCS3, SYNPR, TCF4, THRB, VIP, ZBTB16, ZEB2
Column: 41421_2022_506_MOESM5_ESM.xlsx-Conserved_DEGs-Unnamed_1
Caption: but most marker genes were enriched in only one species (Fig. 3c; Supplementary Table **S4**)  Supplementary Table S4

Genes (30): ANKFN1, ANO3, ARPP21, CACNA1E, CACNA2D3, CAMK1D, CHST9, DOK6, DPYD, EPHA6, FOXP2, GABRG3, GRM8, KCND2, KCNH5, KCNIP4, MEIS2, OLFM3, OPRM1, OTOF, PBX1, PBX3, PPP3CA, PRKG1, SIPA1L1, SLC35F1, SV2C, TSHZ1, UNC5D, XYLT1
Column: 41421_2022_506_MOESM5_ESM.xlsx-Conserved_DEGs-Unnamed_2
Caption: but most marker genes were enriched in only one species (Fig. 3c; Supplementary Table **S4**)  Supplementary Table S4

Genes (6): NXPH1, PTPRM, PTPRT, SOX6, SST, STXBP6
Column: 41421_2022_506_MOESM5_ESM.xlsx-Conserved_DEGs-Unnamed_3
Caption: but most marker genes were enriched in only one species (Fig. 3c; Supplementary Table **S4**)  Supplementary Table S4

Genes (28): ADCY8, ADGRA1, ALK, ARAP2, ASTN2, CCDC136, CDH12, EDIL3, HS3ST4, KCNC1, MAF, MYO16, NFIB, NXPH1, NYAP2, OSBPL3, PTCHD4, PVALB, RORA, SDK1, SOX5, SOX6, TENM1, THSD7A, TOX3, TRPS1, UNC5B, ZEB2
Column: 41421_2022_506_MOESM5_ESM.xlsx-Conserved_DEGs-Unnamed_4
Caption: but most marker genes were enriched in only one species (Fig. 3c; Supplementary Table **S4**)  Supplementary Table S4

Genes (19): ANKFN1, ANO3, ARHGAP6, BBX, BRINP1, DPYD, EPB41L4B, GABRG1, GALNT10, GALNT16, GDA, KLHL2, LRRC1, MEIS2, PRKCD, RYR3, SLIT3, VAT1L, ZFHX3
Column: 41421_2022_506_MOESM5_ESM.xlsx-Conserved_DEGs-Unnamed_5
Caption: but most marker genes were enriched in only one species (Fig. 3c; Supplementary Table **S4**)  Supplementary Table S4

Genes (10): CEP112, DACH1, DSCAM, ELAVL2, GALNT13, GPC5, LHX8, RBMS1, SAMD5, TSHZ2
Column: 41421_2022_506_MOESM5_ESM.xlsx-Conserved_DEGs-Unnamed_6
Caption: but most marker genes were enriched in only one species (Fig. 3c; Supplementary Table **S4**)  Supplementary Table S4

Genes (37): ADARB2, ALK, ATXN1, CACNA2D1, DAB1, DNER, DSCAML1, EGFR, GABBR2, GABRB2, GAD2, GRIK1, GRIK2, GRIN2A, HAPLN1, HOMER2, IGSF11, KIT, LAMP5, MCTP1, NAV2, NFIB, NXPH1, NYAP2, PIP5K1B, PTCHD4, PTPRM, RIMBP2, RIMS1, SGCZ, SH3RF3, SLC6A1, SV2C, TCF4, TMEM132B, ZBTB16, ZEB2
Column: 41421_2022_506_MOESM5_ESM.xlsx-Conserved_DEGs-Unnamed_7
Caption: but most marker genes were enriched in only one species (Fig. 3c; Supplementary Table **S4**)  Supplementary Table S4

Genes (20): ADARB2, CNR1, GALNTL6, GRIK2, GRIP1, HTR2C, HTR3A, NFIB, NPAS3, NRXN1, RELN, RGS12, SORCS3, SYNPR, TCF4, THRB, THSD7B, TMEFF2, TTC28, ZBTB16
Column: 41421_2022_506_MOESM5_ESM.xlsx-Conserved_DEGs-Unnamed_8
Caption: but most marker genes were enriched in only one species (Fig. 3c; Supplementary Table **S4**)  Supplementary Table S4

Genes (11): ADCY5, ANO3, ARPP21, BAIAP2, DRD2, EPHA4, EPHB1, MEIS2, PHACTR1, RARB, RYR3
Column: 41421_2022_506_MOESM5_ESM.xlsx-Conserved_DEGs-Unnamed_9
Caption: but most marker genes were enriched in only one species (Fig. 3c; Supplementary Table **S4**)  Supplementary Table S4

Genes (18): ADAMTS5, ASTN2, COL19A1, DLGAP2, DPP10, GRIA4, IL1RAPL2, KIRREL3, KLF12, KLHL32, LARGE1, NXPH1, PAM, RBMS3, SOX6, TCF4, TOX, VWC2
Column: 41421_2022_506_MOESM5_ESM.xlsx-Conserved_DEGs-Unnamed_10
Caption: but most marker genes were enriched in only one species (Fig. 3c; Supplementary Table **S4**)  Supplementary Table S4

Genes (53): AFDN, ANKRD29, ARL4C, ASIC2, CCDC85A, CCK, CCNH, CHST15, CNTN4, COBL, DNER, DOCK10, ERO1B, FAM171B, FIGN, FOXN3, FSTL5, GABBR2, GABRA1, GAD1, GLRA2, GRIN2A, HTRA1, INPP4B, IQGAP2, KCNJ3, L3MBTL4, LAMA3, LRFN2, LYPD6B, MAST4, MICU1, NCAM2, NEDD4L, NFIB, OSBPL1A, PARM1, PCDH10, PDE3A, PDZRN3, PKP2, PLD5, PLS3, PPM1H, PTPRE, RANBP17, SEMA6D, SEZ6L, SMARCA2, SMOC1, SVEP1, VIP, VWC2
Column: 41421_2022_506_MOESM5_ESM.xlsx-Human-enriched-Unnamed_1
Caption: but most marker genes were enriched in only one species (Fig. 3c; Supplementary Table **S4**)  Supplementary Table S4

Genes (50): CDH10, CDH18, CDK17, CFAP54, CHN1, COL11A1, CPNE5, CUX2, DGKH, EEIG2, EPS8, FRAS1, FSTL4, GREB1L, ILDR2, LRP12, MBNL2, MPPED2, NECAB1, NELL2, NIN, NOS1, PARD3, PARD3B, PPP1R14C, PTGR3, RAPGEF5, RARB, RERG, RPS6KA5, RXFP1, SEMA5B, SEMA6D, SESN3, SEZ6L, SLIT3, SORCS1, SORCS2, SSBP3, ST8SIA6, SV2B, TLL1, TOX, TRHDE, TSHZ1, VSNL1, WASF1, WFS1, WIPF3, ZFPM2
Column: 41421_2022_506_MOESM5_ESM.xlsx-Human-enriched-Unnamed_2
Caption: but most marker genes were enriched in only one species (Fig. 3c; Supplementary Table **S4**)  Supplementary Table S4

Genes (22): AFF2, BACH1, CDH9, CMTM8, ELAVL2, FBN2, FRMD5, GAS2, KIF26B, KLF12, LHX6, OXR1, PLCH1, RPH3A, SCN9A, SLC27A6, SLC44A5, SPATS2L, SST, TCF4, TENM1, WLS
Column: 41421_2022_506_MOESM5_ESM.xlsx-Human-enriched-Unnamed_3
Caption: but most marker genes were enriched in only one species (Fig. 3c; Supplementary Table **S4**)  Supplementary Table S4

Genes (48): ADAM12, ADCY1, ARHGAP24, ARHGAP29, BLTP3A, CFAP161, COBLL1, COL12A1, COL4A1, COL4A2, CPED1, DOK5, FAM78B, GALNT7, GHR, GPR149, GRIN2C, GUCY1A1, GULP1, HERPUD2, ITGA6, KCNH1, KCNT1, KHDRBS3, MME, MTUS1, MYO1B, NCK2, NPNT, OLFM1, PCDH19, PLA2R1, PLEKHA1, PPARGC1A, PTPRK, PVALB, SCUBE3, SLC22A3, SLC7A2, SLC7A8, SLC9A9, SPARCL1, SVIL, SYT17, TPD52, TSPAN9, TTC39B, ZBTB7C
Column: 41421_2022_506_MOESM5_ESM.xlsx-Human-enriched-Unnamed_4
Caption: but most marker genes were enriched in only one species (Fig. 3c; Supplementary Table **S4**)  Supplementary Table S4

Genes (71): ABLIM2, ACTN2, ADAMTSL1, ADGRB2, AJAP1, AKAP12, AKAP13, ANKRD34B, ARAP2, BLCAP, BTAF1, CCDC6, CDYL2, CPE, DOCK1, DPY19L3, EPS8, ETV5, FGFR1, FNDC3B, FREM2, FRMD4B, GALNT18, GAP43, GLDC, GRIK3, GSG1L, HOMER1, HS6ST2, IRS2, JAM3, LAMB1, LRP12, MAML2, MAML3, MBNL2, NCKAP5, NPAS2, NPHP4, NRP1, PCBP3, PDE1A, PDE1C, PELI1, PENK, PGAP1, PKIG, PLCL1, PRKAG2, PRKCD, PTGFRN, PTPN5, RFC3, RFX2, RGS6, RNF19A, SCG2, SEMA5A, SH3RF2, SHC3, SLC35F3, SLC39A11, SSTR2, STON2, STRIP2, STUM, THSD4, TMEM120B, TRPC4, UBASH3B, ZFPM2
Column: 41421_2022_506_MOESM5_ESM.xlsx-Human-enriched-Unnamed_5
Caption: but most marker genes were enriched in only one species (Fig. 3c; Supplementary Table **S4**)  Supplementary Table S4

Genes (15): ARHGAP24, CACHD1, CAPS2, EPB41, HS6ST3, LHX8, MMP16, PCED1B, PLA2R1, RAB3B, RALYL, STAC, STK33, SYT9, VWC2L
Column: 41421_2022_506_MOESM5_ESM.xlsx-Human-enriched-Unnamed_6
Caption: but most marker genes were enriched in only one species (Fig. 3c; Supplementary Table **S4**)  Supplementary Table S4

Genes (55): ABI1, ADAMTS19, ADAMTSL3, ANKRD6, AP1S2, ARID5B, ARL4C, ATP11C, B3GALT2, BACH1, BCL2, CCK, COLGALT2, FRMPD1, GOLIM4, GRK3, HLF, IL1RAPL2, ITGA9, KCNC2, KCNH5, KCNT2, LAMP5, LRIG1, LRRC8B, LYPD6, MEF2C, MGAT4C, MYO16, NTNG1, NXPH2, PCDH15, PDZRN3, PHYHIPL, PKP2, PNPLA7, POLA1, POU6F2, PRELID2, PRMT8, PTPRB, RAB3IP, RBMS3, SOX13, SOX5, SPOCK1, ST6GAL2, TACR1, TBC1D4, TMEM132D, TOX2, TOX3, UTRN, VWC2, WLS
Column: 41421_2022_506_MOESM5_ESM.xlsx-Human-enriched-Unnamed_7
Caption: but most marker genes were enriched in only one species (Fig. 3c; Supplementary Table **S4**)  Supplementary Table S4

Genes (30): ADAMTS6, ANKRD50, ARHGAP18, CCDC85A, CCK, CHL1, CNTN3, CNTN5, CXCL14, DMD, EYA1, HS3ST5, HTR3A, IGF1, LRRC39, MAGI3, NKAIN2, NR2F1, PDE4B, PDLIM5, PDZRN3, PID1, PLS3, PTGFR, REEP1, SHISA6, SLC25A48, SVEP1, TRPC4, VSTM2A
Column: 41421_2022_506_MOESM5_ESM.xlsx-Human-enriched-Unnamed_9
Caption: but most marker genes were enriched in only one species (Fig. 3c; Supplementary Table **S4**)  Supplementary Table S4

Genes (84): ACTN1, ACTN2, ALDH3A2, ANKRD33B, ARAP2, ARHGAP10, B3GALT5, CALCRL, CAMKK2, CCDC88C, CDH6, CDH7, CEP128, CPNE5, DCC, DCDC2C, DGKH, DRD2, EML1, EPB41, EPB41L2, FAT3, GABRA5, GLB1L3, GPR149, GPR63, GPR88, GRM1, GRM8, GUCY1A1, GUCY1A2, HRH2, HS3ST4, HS3ST5, HS6ST3, HTR2C, HTR4, INPP5A, ITGAV, ITPR1, JCAD, JPH1, KCNH4, KCNK2, KLHL2, LAMB1, LDB2, LRMDA, LRRK2, MGAT5B, MMD2, MYO3A, MYO5C, NDST3, NGEF, ONECUT2, PCSK6, PDZD2, PENK, PTPDC1, RAB40B, RAMP1, RASGRP1, RBM20, RERG, RGS9, RIT2, RPS6KA5, RTTN, SEC14L5, SGPP2, SH3BGRL2, SLC24A4, SMAD3, SMPD3, SORCS1, STRIP2, SV2C, TESC, TLE4, TMOD1, WIPF3, WSCD2, ZFHX4
Column: 41421_2022_506_MOESM5_ESM.xlsx-Human-enriched-Unnamed_10
Caption: but most marker genes were enriched in only one species (Fig. 3c; Supplementary Table **S4**)  Supplementary Table S4

Genes (71): ABLIM1, ADAMTS5, ADRA1A, ANGPT2, APC, BCHE, BRINP2, CABLES1, CCBE1, CDH13, CDK6, CHD7, CRB1, CRTAC1, CUX2, DCHS2, DOCK11, EFNA5, EGFR, ELAVL2, EPB41L3, ETV1, GAD1, GHR, GNAS, GRIN2A, GRIP2, GRK3, GSAP, KCNH7, KLHL5, L3MBTL4, LGI1, LHX6, LTBP1, MAF, MAST4, MTUS2, MYRFL, MYRIP, NFIA, NFIB, NFIX, NOS1AP, NTN4, PCSK5, PDE3A, PDGFD, PIP5K1B, PKP2, PLCL1, PPM1L, PRKD1, PROX1, RAB3IP, ROR1, SFRP1, SLC24A2, SLC44A5, SLC6A1, SOX5, SPATS2L, SPOCK1, ST18, ST8SIA4, STARD13, SYNPO2, TACR1, THSD4, THSD7A, TRPM3
Column: 41421_2022_506_MOESM5_ESM.xlsx-Human-enriched-Unnamed_12
Caption: but most marker genes were enriched in only one species (Fig. 3c; Supplementary Table **S4**)  Supplementary Table S4

Genes (13): CALB2, CHSY3, FRMD5, KAZN, LRP1B, LUZP2, NCAM1, NETO2, OPCML, ROBO1, SLC1A2, TTC28, VIP
Column: 41421_2022_506_MOESM5_ESM.xlsx-Macaque-enriched-Unnamed_1
Caption: but most marker genes were enriched in only one species (Fig. 3c; Supplementary Table **S4**)  Supplementary Table S4

Genes (46): ADCY2, AOPEP, ARHGAP22, ATP8A1, B3GAT2, BCL11A, C6, CACNA1C, CARMIL1, CDIN1, CELF4, CLASP1, CRACDL, EPHA3, EPHB1, FGFR2, GALNT7, GNG4, GULP1, HECW1, IPCEF1, KCNJ3, KHDRBS3, LZTS1, MDGA1, NCOR2, NEO1, NRP2, PATJ, PTPDC1, RHOJ, SDK2, SORBS2, SPAG16, SPON1, STON2, SYNE1, SYT10, TCERG1L, TENM1, TNPO1, TSHZ1, VWC2L, WSCD2, ZBTB7C, ZSWIM6
Column: 41421_2022_506_MOESM5_ESM.xlsx-Macaque-enriched-Unnamed_2
Caption: but most marker genes were enriched in only one species (Fig. 3c; Supplementary Table **S4**)  Supplementary Table S4

Genes (13): AAK1, CACNG3, DGKG, GRM1, HDAC4, IQSEC1, PACRG, PIP5K1B, RPS6KA2, SLC24A3, SST, TMEFF2, XYLT1
Column: 41421_2022_506_MOESM5_ESM.xlsx-Macaque-enriched-Unnamed_3
Caption: but most marker genes were enriched in only one species (Fig. 3c; Supplementary Table **S4**)  Supplementary Table S4

Genes (52): ABTB2, ADAMTSL1, AJAP1, ANO1, C6, CABP1, CMTM8, CNTN4, COL5A1, CPLX1, CTSC, DYSF, FAM184B, FAM222A, FGF9, FREM2, FRMPD1, GREM2, HEG1, HS3ST1, HS6ST3, HTRA1, IL12RB2, INPP5J, INSYN2A, KLHL5, LAPTM4B, LRRC8B, LYPD6B, MCUB, NPFFR1, PANK1, PDE1C, PDE9A, PLEKHD1, PREX2, PVALB, RAB27B, RBMS1, RHOBTB3, RTN4RL1, SLCO2A1, SPATS1, STARD13, TAFA2, TAFA4, TGFB2, TOX2, TRMT9B, TRPC4, UST, VAV2
Column: 41421_2022_506_MOESM5_ESM.xlsx-Macaque-enriched-Unnamed_4
Caption: but most marker genes were enriched in only one species (Fig. 3c; Supplementary Table **S4**)  Supplementary Table S4

Genes (54): ACTN1, ADAM23, ADCY5, ARAP1, CACNA1E, CALD1, CALN1, CCDC88C, CDH22, CMTM8, COCH, CPNE2, DACH2, DGKH, DNAH6, EFCC1, EPHB1, FGFR2, GNAL, GREB1L, GRIK4, GRM7, HPCAL4, JAKMIP1, KCNK13, KCNN3, KIFC3, LAMA3, LRMDA, MARCHF1, MAST3, MEIS3, MYT1, NEBL, PLAAT1, PRKCD, PSMF1, PTPDC1, RASGEF1A, RGS20, RSPH1, RUNX1T1, SCN5A, SDC3, SEMA4D, SEZ6, SEZ6L, SUSD4, SV2C, THSD7B, TLE4, VWF, WSCD1, ZFHX4
Column: 41421_2022_506_MOESM5_ESM.xlsx-Macaque-enriched-Unnamed_5
Caption: but most marker genes were enriched in only one species (Fig. 3c; Supplementary Table **S4**)  Supplementary Table S4

Genes (49): ADAMTS6, AKAP12, BCL11A, CDH18, CNTN6, CORO2A, CPT1A, CUX2, DIPK2A, EBF4, FAT3, FHIT, FIGN, GBX1, GLRA2, GPRIN3, GRIK3, HMGCR, HRH2, HTR4, INSYN2A, KLF8, LRRK1, MEGF11, MPPED2, MSI2, MYH14, NELL1, NIPAL3, NSUN3, PDE3A, PLD5, PTCHD1, RGS7, RIT2, SASH1, SCN9A, SLC35F3, SLIT3, SORCS3, ST6GAL2, ST8SIA1, TMEM163, TMTC4, TRIM36, TRPM3, TSPOAP1, VSTM2L, WLS
Column: 41421_2022_506_MOESM5_ESM.xlsx-Macaque-enriched-Unnamed_6
Caption: but most marker genes were enriched in only one species (Fig. 3c; Supplementary Table **S4**)  Supplementary Table S4

Genes (40): ATG7, BMP6, CACNA1A, CCSER1, CDH13, CDH4, CHSY3, CRTAC1, CTNNA2, DPP10, DPP6, FGF12, FGF14, FMNL2, GRIA4, IL1RAPL1, KAZN, KCNAB1, KIF13A, LAMP5, LRRTM3, MTUS2, NOS1, NTM, PBX1, PDZD2, PPFIBP1, PRKCE, PRSS55, PTPRD, RGS7, RNF150, SAMD12, SIPA1L1, SLC35F1, SYN2, TCF12, TNR, TPD52L1, XKR4
Column: 41421_2022_506_MOESM5_ESM.xlsx-Macaque-enriched-Unnamed_7
Caption: but most marker genes were enriched in only one species (Fig. 3c; Supplementary Table **S4**)  Supplementary Table S4

Genes (16): CLSTN2, DOCK4, ISL1, KCNIP4, LDB2, MBP, PEX5L, PTPRK, RALYL, RNF220, ST6GALNAC5, SV2B, TAFA1, TRPM3, XYLT1, ZFPM2
Column: 41421_2022_506_MOESM5_ESM.xlsx-Macaque-enriched-Unnamed_8
Caption: but most marker genes were enriched in only one species (Fig. 3c; Supplementary Table **S4**)  Supplementary Table S4

Genes (19): ASIC2, CACNA1B, CDK14, DPP6, DSCAM, EPS8, FRMD5, HTR3A, KCNQ3, KCNQ5, MAML3, NECAB1, NR3C2, NTN4, PCLO, PLPPR1, PRKCA, PRR16, TSPAN5
Column: 41421_2022_506_MOESM5_ESM.xlsx-Macaque-enriched-Unnamed_9
Caption: but most marker genes were enriched in only one species (Fig. 3c; Supplementary Table **S4**)  Supplementary Table S4

Genes (13): CACNB2, CAMK1D, DGKI, DRD2, GPC6, KIRREL3, PDE10A, PLCL2, PRKCB, RAPGEF5, RYR2, SGK1, SIK3
Column: 41421_2022_506_MOESM5_ESM.xlsx-Macaque-enriched-Unnamed_10
Caption: but most marker genes were enriched in only one species (Fig. 3c; Supplementary Table **S4**)  Supplementary Table S4

Genes (10): GALNT13, GRIK4, MARCHF1, NGEF, NOVA1, SCN5A, SDK2, SEMA6D, SEZ6L, SORCS2
Column: 41421_2022_506_MOESM5_ESM.xlsx-Macaque-enriched-Unnamed_11
Caption: but most marker genes were enriched in only one species (Fig. 3c; Supplementary Table **S4**)  Supplementary Table S4

Genes (7): ADAMTS5, ANK1, HS6ST3, PDZRN3, RASGRF2, RUNX2, TMEM132C
Column: 41421_2022_506_MOESM5_ESM.xlsx-Macaque-enriched-Unnamed_12
Caption: but most marker genes were enriched in only one species (Fig. 3c; Supplementary Table **S4**)  Supplementary Table S4

Genes (47): ABLIM1, ADAM12, AUTS2, CACNB2, CALN1, CCSER1, CIT, CNTN6, CSMD3, CTNNA2, CTNND2, DCC, EGFR, FRMPD4, GPC6, GRIK1, GRIK2, GRIN2B, GRIP1, KCNIP4, KCNN2, KCNQ5, KIF26B, MEF2C, NBEA, NRG3, NRXN3, PAM, PDE10A, PDE4D, PTPRZ1, REV3L, SDK1, SEMA5B, SETBP1, SLC2A13, SLC35F1, SLC35F4, SLC44A5, SORCS1, SVIL, SYN2, THSD7A, UBASH3B, UST, VIP, VSNL1
Column: 41421_2022_506_MOESM5_ESM.xlsx-Mouse_enriched-Unnamed_1
Caption: but most marker genes were enriched in only one species (Fig. 3c; Supplementary Table **S4**)  Supplementary Table S4

Genes (53): ADAMTS3, B3GALT1, CACNA2D1, CADM2, CDH13, CDH8, CELF2, CNKSR2, CPNE4, CSMD3, CUX1, DGKB, DOCK3, DPP10, ELMO1, ENTREP2, FAT3, GABRB3, GAREM1, GPR158, GRIN2A, HIVEP2, INPP4B, KALRN, KCNJ6, KIRREL3, LDB2, LRP1B, LRRC7, NLGN1, NTNG1, PDE4B, PEX5L, PHACTR1, PLCB1, PLCL1, PLEKHA5, PPM1E, RALYL, RGS6, RIMS2, ROBO1, SAMD12, SGCD, SLC16A2, SPHKAP, TENM4, TMEFF2, TNIK, TNR, TRPM3, TSHZ1, UNC13C
Column: 41421_2022_506_MOESM5_ESM.xlsx-Mouse_enriched-Unnamed_2
Caption: but most marker genes were enriched in only one species (Fig. 3c; Supplementary Table **S4**)  Supplementary Table S4

Genes (7): COL25A1, FAM135B, KCNC2, MOXD1, NKAIN3, RBFOX1, SST
Column: 41421_2022_506_MOESM5_ESM.xlsx-Mouse_enriched-Unnamed_3
Caption: but most marker genes were enriched in only one species (Fig. 3c; Supplementary Table **S4**)  Supplementary Table S4

Genes (74): ADGRB3, ALCAM, ANO4, CACNA1D, CACNA2D3, CEMIP, CHRM3, CLSTN2, CNTN5, CNTNAP2, COL26A1, CRTAC1, CSMD1, DAB1, DIP2A, DLC1, DLGAP2, DNER, ELAVL2, ENOX1, EPHA5, ERBB4, ESRRG, FGF12, FMN1, FRAS1, FRMD5, FSTL5, GALNTL6, GPC6, GPR176, GRIA4, GRK3, HCN1, IL1RAPL2, INPP4B, INTS6L, ITPR1, KCNC2, KCND2, KCNIP1, LIMCH1, LRRC4C, MAGI2, MCTP2, MEF2C, MICAL2, NAV3, NEK7, OXR1, PCDH9, PCSK2, PDE4D, PID1, PKNOX2, PPFIA2, PPM1H, PRKG1, PTPRE, PVALB, RASAL2, RBMS3, SCN1A, SCN9A, SGCZ, SH3RF3, SLC4A4, SNCA, SNTG1, SPOCK1, TCF4, TMEM108, TMEM44, XKR4
Column: 41421_2022_506_MOESM5_ESM.xlsx-Mouse_enriched-Unnamed_4
Caption: but most marker genes were enriched in only one species (Fig. 3c; Supplementary Table **S4**)  Supplementary Table S4

Genes (29): ATP10A, CNTN3, CTDSPL, DOCK10, EPHA4, FSTL4, GABRA2, GALNT17, GRID1, HDAC9, KALRN, KCNQ5, LDB2, MBNL1, PCSK6, PDZRN4, POU6F2, PRICKLE2, PRKCD, PTPRR, RALYL, RASGEF1B, RGL1, RPS6KA2, SOX5, SYT16, TIAM1, TMCC3, ZDHHC14
Column: 41421_2022_506_MOESM5_ESM.xlsx-Mouse_enriched-Unnamed_5
Caption: but most marker genes were enriched in only one species (Fig. 3c; Supplementary Table **S4**)  Supplementary Table S4

Genes (10): ASIC2, CDH4, GABRB2, GRIK2, KHDRBS2, LINGO2, LRRTM4, NCAM2, PTPRD, SDK1
Column: 41421_2022_506_MOESM5_ESM.xlsx-Mouse_enriched-Unnamed_6
Caption: but most marker genes were enriched in only one species (Fig. 3c; Supplementary Table **S4**)  Supplementary Table S4

Genes (40): ADAMTS17, APBA1, ASTN2, ATRNL1, BACH2, CDH20, CRISPLD1, DLC1, ERBB4, FRMPD4, GAD1, GRIP1, HCN1, HCRTR2, HDAC9, IL1RAP, KCNH7, KCNN2, KCTD16, LAMP5, LARGE1, MGLL, MLIP, MPDZ, NAV3, NKAIN3, NTRK2, PAM, PHACTR1, PLD5, PRKCA, RAB3C, RAPGEF4, RASGRF2, RELN, SEMA5A, SLC2A13, SNTG1, TRPC5, UNC5C
Column: 41421_2022_506_MOESM5_ESM.xlsx-Mouse_enriched-Unnamed_7
Caption: but most marker genes were enriched in only one species (Fig. 3c; Supplementary Table **S4**)  Supplementary Table S4

Genes (27): ABTB3, APBA1, APP, BRINP3, CADPS2, CCSER1, CHSY3, DLC1, EPHA7, ERBB4, FGF12, GARNL3, GRID2, HTR3A, LINGO2, LRFN5, NBEA, NELL1, NRG3, NRXN3, PDE4D, PEX5L, RAB3C, SLC35F1, SLC7A14, TCF12, THSD7A
Column: 41421_2022_506_MOESM5_ESM.xlsx-Mouse_enriched-Unnamed_9
Caption: but most marker genes were enriched in only one species (Fig. 3c; Supplementary Table **S4**)  Supplementary Table S4

Genes (14): ADAMTS3, ARHGAP6, ATP2B1, CACNA1E, DGKB, DRD2, GDA, MCTP1, NRG1, PDE1A, RGL1, SLIT3, TMTC1, ZFHX3
Column: 41421_2022_506_MOESM5_ESM.xlsx-Mouse_enriched-Unnamed_10
Caption: but most marker genes were enriched in only one species (Fig. 3c; Supplementary Table **S4**)  Supplementary Table S4

Genes (23): ADAMTS5, ALK, AMPH, CDH4, CIT, FAM135B, FRMD5, GRIA1, GRIP1, GRM5, HTR2C, KCNMA1, MOXD1, NDST4, NRCAM, NTM, OXR1, PDE10A, PTPRT, RAPGEF5, RBFOX1, TMCC3, ZEB2
Column: 41421_2022_506_MOESM5_ESM.xlsx-Mouse_enriched-Unnamed_12
Caption: but most marker genes were enriched in only one species (Fig. 3c; Supplementary Table **S4**)  Supplementary Table S4

Paper: PMC9929086 (part 11 of 11)
